Paper: PMC11669566
Gene lists read by software from the paper's tables and supplementary files (Rummagene). Names were converted to human gene symbols, whatever the organism studied; row order is not kept.

Column: COD-92-61-s002.xlsx-CEDMC_FDR_0_05_162_var-mRNA
Genes (135): AAMDC ABAT ABHD5 ACER2 ACLY ACTMAP ADAM20 ALDH18A1 ALDH1B1 ANAPC5 ANKRA2 ARFGAP3 ASB7 ATP6V0E1 ATP6V1H BCL7A BIN2 BLMH C12orf57 C1orf174 CARD19 CARM1 CD33 CD93 COX20 COX7A2L CRHBP CSGALNACT2 CYP51A1 DDX19A DDX21 DHCR24 DHCR7 DHX33 DNAJB4 DNAJB9 DNAJC5 DNAJC9 DRAM2 DTD1 EDEM2 EEF2KMT EVI2B FAS FASN FDXR FUCA2 GDAP2 GDF11 GLRX GNL3L GNPNAT1 GSR GTF3C2 H1-2 H1-4 H2AC8 H2BC18 H3C8 HBP1 HMGB3 HMGCR HMOX1 HNRNPL IRS2 ISCU ISG20L2 LRPPRC LY96 MAP2K1 METTL2A MRPL4 MRPS17 MSANTD2 MTR MYBBP1A NBR1 NIP7 NLRP12 NOL6 NQO1 NRBP1 NUBPL NUFIP1 NUP153 OR5B21 PASK PAWR PDAP1 PFAS PHLDA3 PIK3AP1 PINK1 PIP4P2 PMM2 PNO1 POLR2E PREX1 PSTPIP1 RENBP RFC2 RNASEH1 RNF24 RNF26 RPUSD2 RRP12 RUBCNL RXRA SERBP1 SLC25A32 SLC35B3 SLC37A4 SLC5A6 SMPD4 SPRY2 SQLE SREBF2 TAPT1 TAS2R5 TBCEL TLR6 TLR9 TMEM150B TMEM97 TOMM34 TOMM40 TP53I3 TWF2 TXNRD1 UFC1 USP10 VAMP3 ZNF211 ZNF223 ZNF79

Column: COD-92-61-s002.xlsx-TETD_FDR_0_05_102_var-mRNA
Genes (88): ABAT ACER2 ACTR10 ALKBH6 ANKRA2 ARHGAP9 ASB7 ATP6V0D1 ATP6V0E1 ATP6V1H BCL7A BIN2 C12orf57 C1orf174 CARD19 CD33 CD86 CD93 CSGALNACT2 DNAJB4 DNAJC5 DNAJC9 DRAM2 EDEM2 EMC7 EVI2B FAS FDXR FUCA2 GAS2L3 GDAP2 GDF11 GLRX GSR GTF3C2 H1-2 H1-4 H3C8 HBP1 HMGB3 HMOX1 INKA2 IRS2 ISG20L2 KCNE3 LPAR1 LY96 MAP2K1 MAPK13 MSANTD2 NBR1 NLRP12 NOL6 NQO1 NRBP1 PASK PDE1B PHLDA3 PIK3AP1 PMM2 PPM1D PREX1 PSTPIP1 RAB5IF RFC2 RNF146 RNF24 RNF26 RRP12 SCARB2 SLC35B3 SLC37A4 SNX27 SPRY2 ST3GAL6 STK17B TAPT1 TBCEL TLR6 TMEM59 TMEM97 TP53INP1 TXNRD1 UFC1 VAMP3 VPS37A ZNF561 ZNF79

Column: COD-92-61-s002.xlsx-PEX_FDR_0_05_55_var-mRNA
Genes (53): ACTR10 ADAM20 ANKRA2 ARFGAP3 ARHGAP9 ATP6V0D1 ATP6V0E1 ATP6V1H BIN2 C12orf57 CARD19 CD33 CSGALNACT2 EDEM2 EMC7 FAS FUCA2 GDAP2 GLRX H1-2 H1-4 H3C8 HMGB3 HMOX1 IRS2 LPAR1 MAP2K1 MAPK13 MSANTD2 NOL6 NRBP1 NUDT14 PHLDA3 PIK3AP1 PINK1 PIP4P2 PREX1 PSTPIP1 RFC2 RNF146 RXRA SCARB2 SPRY2 ST3GAL6 STK17B TAPT1 TAS2R5 TBCEL TLR6 TMEM59 TMEM97 TP53INP1 ZNF561

Column: COD-92-61-s002.xlsx-IXD_FDR_0_05_55_var-mRNA
Genes (45): ACER2 ACTMAP ANKRA2 ARHGAP9 ATP6V0D1 ATP6V0E1 ATP6V1H BIN2 C12orf57 CARD19 CD33 CD86 CSGALNACT2 DNAJC5 DRAM2 EDEM2 FAS GLRX H1-2 H1-4 H2BC18 H3C8 HMGB3 HMOX1 IRS2 MAP2K1 MAPK13 MSANTD2 NLRP12 PHLDA3 PIP4P2 PSTPIP1 RNF146 RXRA SCARB2 SLC35B3 SREBF2 ST3GAL6 STK17B TAPT1 TBCEL TLR6 TMEM97 TP53INP1 ZNF561

Column: COD-92-61-s001.xlsx-CEDMC_FDR_0_05_43_var-mRNA
Genes (40): CAD CDC20 CENPA CHAF1B CHRNA5 DHCR24 FANCA FOXM1 FTH1 H1-3 H1-5 H2AC15 H2AC16 H2AC8 H2BC14 H2BC3 H4C2 H4C4 JADE1 KIFC1 LMNB1 MCM2 MCM4 MCM5 MCM6 MCM7 MRTO4 NCAPH PAICS PFAS PLK1 PM20D2 PSRC1 RNF149 SSRP1 TMEM97 TMPO TRAP1 UNG WEE1

Column: COD-92-61-s001.xlsx-TETD_FDR_0_05_28_var-mRNA
Genes (27): ATP6V1B2 CD44 CD53 CDKN1A CENPA CHAF1B CHRNA5 FANCA FTH1 H1-3 H1-5 H2AC15 H2AC16 H2BC14 H2BC3 H4C2 H4C4 KIFC1 MCM4 MCM5 MCM6 NCAPH NQO1 PLK1 PM20D2 RNF149 WEE1

Column: COD-92-61-s001.xlsx-PEX_FRD_0_05_34_var-mRNA
Genes (32): CD44 CDC20 CDKN1A CENPA CHAF1B CHRNA5 DHCR24 FANCA FTH1 H1-3 H1-5 H2AC15 H2AC16 H2BC14 H2BC3 H4C2 H4C4 JADE1 KIFC1 LMNB1 MCM2 MCM4 MCM5 MCM6 MCM7 PLK1 PM20D2 SSRP1 TMEM97 TMPO UNG WEE1

Column: COD-92-61-s001.xlsx-IXD_FDR_0_05_18_var-mRNA
Genes (16): CDKN1A CHAF1B DHCR24 FTH1 H1-3 H1-5 H2AC15 H2AC16 H2BC14 H2BC3 H4C2 H4C4 LMNB1 MCM4 MCM7 RNF149
